Gene lists read by software from the paper's tables and supplementary files (Rummagene). Names were converted to human gene symbols, whatever the organism studied; row order is not kept.

Genes (22): FGD4, SEMA3A, E2F7, JCAD, SLC7A11, MOXD1, PLAG1, CACNB4, ADAMTS12, COL12A1, RAB3IP, PDK4, SVIP, NT5DC3, AJUBA, SIK1, KLF7, PID1, CELF2, CD40, SOX11, EPHA5
Column: oncotarget-08-113598.nxml--Target_down-regulated_mRNA
Caption: diagram analysis (11 down-regulated genes and 11 up-regulated genes, respectively) are listed in Table **2**  Genes selected between putative targets of microRNA and differentially expressed genes from NGS databaseADAMTS12CD40COL12A1SIK1PID1RAB3IPAJUBANT5DC3KLF7SOX11SLC7A11Target up-regulated mRNACACNB4CELF2EPHA5FGD4E2F7PDK4PLAG1SEMA3AKIAA1462SVIPMOXD1

Paper: PMC5768349
